Paper: PMC6053425 (part 1 of 2)
Gene lists read by software from the paper's tables and supplementary files (Rummagene). Names were converted to human gene symbols, whatever the organism studied; row order is not kept.

Column: 41467_2018_5258_MOESM24_ESM.xlsx-dif_expression-Supplementary_data_10_SASP_and_senescence-associated_genes_differentially_expressed_in_10y_vs_10y_siFoxM1-depleted_mitotic_fibroblasts; 41467_2018_5258_MOESM24_ESM.xlsx-dif_expression-Unnamed_1
Caption: repression and age-associated phenotypes further, we RNA interference (RNAi)-depleted FoxM1 in fibroblasts from the **10**  Supplementary Data 10
Genes (38): AXL BDNF CCL2 CDKN1A CDKN2A CXCL1 CXCL2 CXCL3 CXCL6 CXCL8 FGF2 FGF7 GLB1 HGF ICAM1 ICAM3 IGFBP2 IGFBP4 IGFBP6 IL11 IL1B IL1R1 IL6 IL6R LMNB1 MMP1 MMP10 MMP12 MMP3 MST1 NTF3 TIMP1 TIMP2 TNFRSF10C TNFRSF10D TNFRSF11B TNFRSF1B VEGFA

Column: 41467_2018_5258_MOESM30_ESM.xlsx-dif_expression-Supplementary_Data_16_Senescence_core_signature_genes_differentially_expressed_in_87y_vs_87y_FoxM1dNdK-expressing_mitotic_fibroblasts
Caption: core transcriptional signatures (Fig. 6i, j; Supplementary Fig. 7i; Supplementary Data 15; Supplementary Data **16**)  Supplementary Data 16
Genes (36): ACADVL ADPGK ARHGAP35 ATOSB CCND1 CHMP5 CNTLN CREBBP DGKA DYNLT3 GBE1 GDNF ICE1 KCTD3 MEIS1 NFIA NOL3 P4HA2 PDLIM4 PDS5B PLK3 PLXNA3 POFUT2 RHNO1 SCOC SMO SPATA6 STAG1 SUSD6 TAF13 TOLLIP TSPAN13 USP6NL ZBTB7A ZC3H4 ZNHIT1

Column: 41467_2018_5258_MOESM30_ESM.xlsx-dif_expression-Unnamed_1
Caption: core transcriptional signatures (Fig. 6i, j; Supplementary Fig. 7i; Supplementary Data 15; Supplementary Data **16**)  Supplementary Data 16
Genes (37): ACADVL ADPGK ARHGAP35 ATOSB CCND1 CHMP5 CNTLN CREBBP DGKA DYNLT3 GBE1 GDNF ICE1 KCTD3 MEIS1 MT-CYB NFIA NOL3 P4HA2 PDLIM4 PDS5B PLK3 PLXNA3 POFUT2 RHNO1 SCOC SMO SPATA6 STAG1 SUSD6 TAF13 TOLLIP TSPAN13 USP6NL ZBTB7A ZC3H4 ZNHIT1

Column: 41467_2018_5258_MOESM27_ESM.xlsx-dif_expression-Supplementary_data_13_RNA-sequencing_dataset_of_differentially_expressed_Mitosis_GO_term_genes_in_87y_vs_87y_FoxM1dNdK_mitotic_fibroblasts; 41467_2018_5258_MOESM27_ESM.xlsx-dif_expression-Unnamed_1
Caption: gene transcripts were enriched for “mitosis” GO genes (79 genes; Fig. 6b; Supplementary Data **13**)  Supplementary Data 13
Genes (79): ANLN ASPM AURKA AURKB BIRC5 BOD1 BORA BUB1 BUB1B BUB3 CCNA2 CCNB1 CCNB2 CCNF CCNG1 CCNG2 CD2AP CDC20 CDC25B CDC25C CDCA2 CDCA3 CDCA5 CDCA8 CDK1 CDK2 CENPE CENPF CENPV CEP55 CIT CKAP5 DLGAP5 EML4 ERCC6L ESPL1 FZR1 HAUS8 INCENP KIF11 KIF15 KIF20B KIF22 KIF23 KIF2C KNTC1 LRRCC1 MAD2L1 MAD2L2 MAP9 NCAPD2 NCAPG NCAPG2 NCAPH NDC80 NDE1 NEDD9 NEK2 NEK6 NUF2 NUSAP1 OIP5 PBK PLK1 PTTG1 SACK1D SGO1 SKA1 SKA2 SKA3 SMC2 SMC4 SPAG5 SPC24 TPX2 TUBB UBE2C WEE1 ZC3HC1

Column: 41467_2018_5258_MOESM18_ESM.xlsx-dif_expression_p_0_05_logFC0_5-Supplementary_data_4_SASP_and_senescence-associated_genes_differentially_expressed_in_neonatal_vs_87y_mitotic_fibroblasts
Caption: (CDKN1A, LMNB1) genes differentially expressed between HDF N and HDF 87 y (Supplementary Data **4**)  Supplementary Data 4
Genes (26): BDNF BMP6 CCL2 CDKN1A CXCL1 CXCL2 CXCL3 CXCL6 CXCL8 FGF2 FGF7 ICAM1 IGFBP2 IGFBP4 IGFBP7 LMNB1 MMP1 MMP10 MMP12 MMP3 MST1 TNFRSF10C TNFRSF10D TNFRSF11B TNFRSF1B VEGFA

Column: 41467_2018_5258_MOESM18_ESM.xlsx-dif_expression_p_0_05_logFC0_5-Unnamed_1
Caption: (CDKN1A, LMNB1) genes differentially expressed between HDF N and HDF 87 y (Supplementary Data **4**)  Supplementary Data 4
Genes (25): BDNF BMP6 CCL2 CDKN1A CXCL1 CXCL2 CXCL3 CXCL6 FGF2 FGF7 ICAM1 IGFBP2 IGFBP4 IGFBP7 LMNB1 MMP1 MMP10 MMP12 MMP3 MST1 TNFRSF10C TNFRSF10D TNFRSF11B TNFRSF1B VEGFA

Column: 41467_2018_5258_MOESM16_ESM.xlsx-dif_expression_p_0_05_logFC0_5-Unnamed_1; 41467_2018_5258_MOESM20_ESM.xlsx-Overlap_Nvs87y_DREAM_MMBFoxM1-Unnamed_1
Caption: of neonatal (HDF N) and elderly (HDF 87 y) mitotic cell shake-offs. Insets are ×**2**  Supplementary Data 2
Genes (71): ANLN AURKA BIRC5 BORA BUB1 BUB1B CCNA2 CCNB1 CCNB2 CCNG2 CDC20 CDC25A CDC25C CDCA2 CDCA5 CDCA8 CDK1 CDK2 CENPV CEP55 CHMP1A CIT DLGAP5 EML4 ERCC6L ESPL1 FBXO5 FSD1 HAUS4 HAUS8 HELLS KATNA1 KIF15 KIF18A KIF22 KIF23 KIF2C KNTC1 LRRCC1 MAD2L1 MAD2L2 MAPRE1 MAPRE2 NCAPD2 NCAPG2 NDC80 NDE1 NEK2 NEK3 NEK6 NUF2 NUP37 OIP5 PBK PES1 PLK1 PTTG1 RCC1 RGS14 RUVBL1 SGO1 SKA3 SPAG5 SPC24 STAG2 SUGT1 TENT4B TPX2 VCPIP1 ZC3HC1 ZNF830

Column: 41467_2018_5258_MOESM29_ESM.xlsx-dif_expression-Supplementary_data_15_SASP_and_senescence-associated_genes_differentially_expressed_in_87y_vs_87y_FoxM1dNdK-expressing_mitotic_fibroblasts; 41467_2018_5258_MOESM29_ESM.xlsx-dif_expression-Unnamed_1
Caption: SASP and senescence core transcriptional signatures (Fig. 6i, j; Supplementary Fig. 7i; Supplementary Data **15**)  Supplementary Data 15
Genes (37): AXL BDNF BMP6 CCL2 CDKN1A CDKN2A CSF1 CXCL1 CXCL3 CXCL6 CXCL8 FGF2 FGF7 ICAM3 IGFBP2 IGFBP3 IGFBP6 IGFBP7 IL11 IL1R1 IL6R IL6ST KITLG LMNB1 MIF MMP1 MMP10 MMP3 MST1 PGF PLAU PLAUR TIMP1 TNFRSF10C TNFRSF10D TNFRSF11B TNFRSF1B

Column: 41467_2018_5258_MOESM31_ESM.xlsx-Sup_Fig_8d-Unnamed_1
Caption: 10 y siFoxM1 and 87 y FoxM1-dNdK (1915 genes; Supplementary Fig. 8d; Supplementary Data **17**)  Supplementary Data 17
Genes (1762): AAMDC ABAT ABCA13 ABCA6 ABCA8 ABCC9 ABHD2 ABHD3 ABHD6 ABI3BP ABTB1 ABTB2 ABTB3 ACADS ACBD7 ACCS ACE ACKR4 ACTR3B ACTRT3 ACVR2B ACVRL1 ADAM12 ADAM19 ADAMTS1 ADAMTS10 ADAMTS12 ADAMTS14 ADAMTS3 ADAMTS5 ADAMTS6 ADAMTS9 ADD2 ADGRA3 ADGRG1 ADGRG6 ADGRL1 ADGRL2 ADGRL4 ADISSP ADM ADM2 ADORA1 ADORA2B ADPRHL1 ADRB2 ADTRP AFAP1 AFAP1L1 AGPAT4 AGTR1 AHCYL2 AHNAK2 AJM1 AK4 AKAP1 AKAP12 AKAP5 AKAP7 AKAP9 AKR1B1 AKR1C3 AKT1S1 ALDH1L2 ALDH2 ALG3 ALPK1 ALS2CL ANK2 ANKH ANKHD1 ANKHD1-EIF4EBP3 ANKRD1 ANKRD10 ANKRD13B ANKRD28 ANKRD34A ANKRD36C ANKRD42 ANKZF1 ANLN ANO8 ANP32E ANTXR1 ANTXR2 AP1G2 APBB3 APCDD1L APOBEC3B APOL2 APOL3 APOLD1 ARC ARG2 ARHGAP11A ARHGAP11B ARHGAP19 ARHGAP20 ARHGAP24 ARHGAP29 ARHGEF19 ARHGEF37 ARHGEF39 ARL6IP1 ARMC5 ARSG ARSJ ASF1B ASNS ASPHD1 ASPM ASPN ASXL1 ATAD2 ATAD5 ATF3 ATL1 ATL2 ATOH8 ATOSA ATOSB ATP11C ATP23 ATP6V0E2 ATP7B ATP8B1 ATP8B3 ATP8B4 AUH AURKA AURKB AVIL AXIN1 AXIN2 AXL AZIN2 B4GALNT4 BAALC BARD1 BBC3 BBS12 BCAT1 BCDIN3D BCL2L12 BDH1 BDKRB1 BDNF BEND7 BEST1 BIRC3 BIRC5 BMAL1 BMF BMP2 BNC2 BORA BORCS6 BRD8 BRINP1 BRSK1 BST1 BTBD19 BTBD8 BTN3A1 BTN3A3 BUB1 BUB1B BUB3 C11orf87 C11orf96 C1QTNF2 C1R C1RL C1S C1orf174 C21orf58 C2CD2L C2orf69 C3 C3orf18 C3orf52 C4orf46 C5 C5orf34 C8orf48 C8orf58 C9orf40 C9orf72 CABIN1 CABYR CACFD1 CACNA1A CACYBP CALB2 CALCOCO1 CALM3 CANT1 CAPN15 CAPS CARD8 CARMIL1 CASP1 CAVIN1 CAVIN4 CBLB CBLN3 CBX1 CBX3 CBX4 CBX5 CBX8 CCBE1 CCDC106 CCDC126 CCDC142 CCDC18 CCDC191 CCDC24 CCDC28B CCDC34 CCDC71 CCDC85C CCDC88A CCDC9B CCHCR1 CCIN CCL2 CCN1 CCN2 CCNA2 CCNB1 CCNB2 CCND2 CCNE1 CCNE2 CCNF CCNG1 CCNG2 CCPG1 CD274 CD276 CD44 CD83 CDAN1 CDC20 CDC25A CDC25B CDC25C CDC42EP2 CDC50B CDCA2 CDCA3 CDCA5 CDCA7 CDCA7L CDCA8 CDH13 CDK1 CDK15 CDK2 CDK5RAP2 CDKN2A CDKN2C CDKN2D CDKN3 CDON CELF2 CELSR2 CEMIP CENPA CENPB CENPE CENPF CENPI CENPL CENPM CENPN CENPO CENPV CENPW CEP112 CEP126 CEP192 CEP295 CEP43 CEP55 CEP57L1 CEP70 CEP85 CH25H CHAC1 CHCHD10 CHD7 CHEK2 CHMP1B CHN1 CHPF CHPF2 CHSY3 CIART CIP2A CIT CKAP2 CKAP2L CKAP5 CKS1B CKS2 CLBA1 CLCN2 CLCN4 CLDN11 CLDN4 CLEC3B CLGN CLK2 CLMB CLMP CLN8 CLU CMC2 CMSS1 CMTM1 CMYA5 CNIH4 CNNM2 CNOT1 CNTLN CNTRL CNTROB COL13A1 COL15A1 COL18A1 COL1A2 COL4A1 COL4A5 COLEC12 COQ10A COQ2 CORO6 CPE CPEB1 CPEB3 CPLANE2 CPM CPS1 CPXM2 CREBRF CREM CRISPLD2 CRY2 CRYBG1 CSDC2 CSE1L CSF1 CSKMT CSMD2 CSPG4 CSRP1 CTC1 CTF1 CTH CTNNAL1 CTXN1 CUBN CUX1 CXCL1 CXCL6 CXCL8 CYP1B1 CYP2R1 DAAM2 DACT3 DARS2 DBF4 DBF4B DBP DCBLD2 DCK DCLK2 DCN DCP2 DDIT4 DDR1 DDX60 DEK DENND3 DEPDC1 DEPDC1B DEPP1 DES DGAT2 DGCR8 DHCR24 DHCR7 DHFR DHRS1 DHRS7 DIAPH3 DIRAS3 DISC1 DISP1 DIXDC1 DKK3 DLGAP5 DLX2 DNAAF9 DNAH5 DNAJB9 DNAJC1 DNAJC6 DNM3 DNMT1 DNMT3B DOCK2 DOK6 DORIP1 DPF3 DPM3 DPP4 DPT DPY19L3 DR1 DRAM1 DTL DTNA DTWD1 DTX2 DTX3 DTX3L DTYMK DUSP2 DUSP4 DUSP6 DYRK1B DZIP3 E2F4 E2F8 EAF1 EBF2 EBLN2 ECT2 EDIL3 EDN1 EDNRB EEF1A2 EEF1AKMT2 EEF2K EEPD1 EFNA5 EFNB1 EGF EGR1 EHD3 EIF2AK3 ELAPOR1 ELFN2 EMC9 EMCN EMILIN2 EML4 EML6 EN1 ENDOG ENGASE ENO3 ENPP1 ENPP2 ENPP4 EPB41L2 EPB41L4B EPHA3 EPHA4 EPHB1 ERCC6L ERFE ERG ERLIN1 ESCO2 ESM1 ESPL1 ESYT3 ETV1 EVA1A EVI2B EXPH5 EYA2 EZH2 F11R F2R F2RL1 FAM110A FAM111B FAM117B FAM167A FAM174A FAM180A FAM217B FAM219B FAM241A FAM43A FANCB FANCC FANCD2 FANCI FANK1 FAR2 FARP1 FASN FAT4 FAXDC2 FBF1 FBLN7 FBXL15 FBXL20 FBXL6 FBXL7 FBXL8 FBXO27 FBXO32 FBXO5 FBXO6 FCRLA FERMT1 FGD6 FGF5 FGF7 FGFR3 FGL2 FIBIN FKBP14 FKBP5 FKBP7 FLI1 FLNB FLOT1 FLRT2 FMN1 FMNL1 FNBP4 FNDC1 FOXC1 FOXL1 FOXL2NB FOXM1 FOXO1 FRAT2 FRMD4A FRMPD4 FRY FUCA1 FUS FZR1 G2E3 GABARAPL1 GAL GALNT15 GALNT16 GAP43 GAREM1 GARIN1A GARRE1 GAS2L3 GATA2 GATA6 GBP1 GBP2 GCLC GCNA GCNT1 GDF15 GDF5 GEM GGACT GHR GINS3 GINS4 GIPC2 GJC1 GK GLI2 GLI4 GLIS1 GLIS3 GLRB GLRX GMIP GNB3 GNG11 GOLGA8B GPC4 GPR135 GPR85 GPRC5A GPSM2 GRB14 GREM1 GREM2 GRIA3 GRIK2 GRIN2D GRK6 GRPR GTPBP2 GTPBP3 GTSE1 GUCY1B1 H1-1 H1-2 H1-3 H1-4 H1-5 H2AC11 H2AC12 H2AC13 H2AC14 H2AC15 H2AC16 H2AC20 H2AC21 H2AC25 H2AC4 H2AC6 H2AC8 H2AX H2AZ1 H2AZ2 H2BC11 H2BC12 H2BC13 H2BC14 H2BC15 H2BC17 H2BC18 H2BC21 H2BC3 H2BC5 H2BC9 H3C1 H3C10 H3C11 H3C12 H3C2 H3C3 H3C7 H3C8 H4C16 H4C2 H4C3 H4C4 H4C5 H4C6 H4C8 H6PD HAPLN1 HAS2 HASPIN HAUS8 HCN2 HCN3 HDAC5 HDGF HDHD3 HDIP1 HECW1 HECW2 HERC6 HERPUD1 HES1 HEXIM2 HEY1 HIF1A HIP1 HJURP HK2 HLA-B HLA-DPA1 HLA-F HM13 HMG20B HMGB2 HMGB3 HMGCS1 HMMR HNRNPA0 HNRNPA1 HNRNPA2B1 HOOK2 HOXA13 HOXA5 HOXA9 HOXB4 HOXB7 HOXC6 HOXD9 HPS6 HSD11B1L HSPA12A HSPA1A HSPB7 HSPB8 HTR2A HTR7 HYLS1 ICAM3 ID1 ID2 ID4 IER3 IER5L IFI6 IFIT1 IFIT3 IFITM1 IFITM10 IFITM3 IFT122 IFT20 IGDCC4 IGFBP2 IGFBP5 IGIP IGSF8 IL11 IL17RD IL1R1 IL21R IL32 IL6R ILF3 IMPA2 INCENP ING4 INHBA INHBB INIP INKA2 INSIG1 INSR INSYN2A INTS5 INTS7 IPO11 IQGAP3 IRAG1 IRAK2 IRF2BPL IRF6 IRF7 IRS2 ISCA2 ITGA11 ITGA2 ITGA4 ITGB2 ITGB5 ITGBL1 ITPR1 ITPR2 ITPR3 JADE1 JADE2 JARID2 JCAD JMY JPT1 JRKL KALRN KBTBD8 KCNJ2 KCNJ8 KCNK1 KCNK2 KCNK3 KCNN4 KCNS2 KCNS3 KCTD15 KCTD9 KDSR KHDRBS3 KIAA0586 KIAA1217 KIAA1755 KIF11 KIF14 KIF15 KIF18A KIF18B KIF20A KIF20B KIF22 KIF23 KIF24 KIF2C KIF4A KIF7 KIFC1 KIFC2 KIRREL3 KLF17 KLF2 KLF9 KLHDC1 KLHDC8B KLHL24 KLHL25 KMT5A KMT5C KNL1 KNSTRN KNTC1 KPNA2 KPNB1 KRT15 KRT34 KRT8 KRTAP1-5 KRTAP2-3 KRTCAP2 KY L3HYPDH L3MBTL3 LAMA5 LAMB3 LAMC2 LARP7 LBH LBR LCORL LDB1 LENG9 LFNG LGALS3BP LGR4 LHFPL2 LIAS LIFR LIG1 LIMCH1 LIN7B LIN9 LIPE LMAN2L LMBRD1 LMCD1 LMNB1 LMNB2 LMO4 LMOD1 LPCAT3 LPIN2 LRCH4 LRFN5 LRIG1 LRRC1 LRRC2 LRRC20 LRRC32 LRRCC1 LRRFIP2 LRRK1 LRRN3 LRRN4CL LSAMP LSM14B LSM3 LSM5 LUM LURAP1L LY6K LYN LYNX1 LYPD1 LYPD6 LYPLA2 MAD2L1 MAD2L2 MAFB MAFG MAGED1 MAGEE1 MAGEH1 MAML3 MAN2A2 MAP10 MAP3K20 MAP3K4 MAP3K8 MAP6 MAP7D3 MAP9 MARCHF3 MARCHF4 MARS2 MASP1 MAST4 MATCAP1 MATR3 MBLAC2 MBNL3 MBP MCAM MCC MCEE MCM7 MCUB MDC1 ME1 MECOM MED30 MEF2C MEF2D MELK MEST METTL4 MEX3B MFGE8 MFSD1 MFSD12 MIA2 MICA MICALL1 MIF4GD MIIP MIMS2 MINAR1 MIS18BP1 MISO1 MKI67 MKX MLKL MLLT11 MLPH MMAA MME MMP1 MMP10 MMP11 MMP14 MMP16 MMP17 MMP2 MMP3 MMRN2 MN1 MNS1 MNT MOAP1 MOB1B MOB3B MOK MORN4 MPHOSPH9 MRPL12 MSC MSI2 MSMO1 MSX1 MT-ND5 MT1M MT1X MTCL2 MTF2 MTFR2 MTRFR MTSS1 MTURN MUC13 MX1 MXD1 MXD3 MXD4 MXI1 MYBL1 MYBL2 MYD88 MYH15 MYL5 MYO10 MYO6 MZF1 MZT1 NAALADL2 NALCN NAPEPLD NAT14 NATD1 NAV2 NBEAL2 NBPF14 NBPF3 NCAPD2 NCAPG NCAPG2 NCAPH NCF2 NDC1 NDC80 NDE1 NDRG1 NDRG4 NECAB3 NEDD4L NEDD9 NEGR1 NEIL3 NEK2 NEK6 NETO2 NEU3 NEURL1B NFATC2 NFIB NFKBIE NGEF NHLRC1 NKX2-6 NKX3-1 NLGN1 NOG NOL3 NOL4L NOTCH1 NPDC1 NPR3 NPRL2 NPTX1 NPTXR NR1D1 NR1D2 NR2C2AP NR2F1 NR3C2 NR4A1 NR4A2 NR4A3 NR5A2 NRF1 NRG1 NRM NRP2 NSD2 NSMCE3 NTN1 NUAK1 NUAK2 NUCKS1 NUDCD2 NUF2 NUP205 NUP35 NUP98 NUSAP1 NXN NXPH4 OAF OAS2 OAS3 ODAD2 ODF2 OIP5 OLFM2 OLFML2B OMA1 OPLAH OPTN OSBPL7 OSGIN1 OSGIN2 OSR1 OSR2 OXSM OXTR P2RX7 P2RY11 P3H2 P3H4 P4HA2 P4HA3 P4HTM PABPC5 PAICS PAK4 PALM PALM2AKAP2 PAMR1 PAPPA PAPPA2 PARP1 PARP9 PARPBP PAWR PBK PBX1 PBX4 PCDH18 PCDH9 PCDHB13 PCDHB16 PCDHGA4 PCDHGA6 PCDHGB2 PCDHGB3 PCF11 PCK2 PCM1 PCMTD1 PCOLCE2 PCSK1 PDE11A PDE3A PDE4B PDE5A PDGFA PDGFD PDK4 PDLIM1 PDPN PDS5B PEAR1 PECR PEG10 PELI1 PENK PER1 PER3 PEX11B PFKFB4 PGBD2 PGBD5 PGGHG PGM2L1 PGP PHACTR2 PHF19 PHKA1 PHLDA2 PHLPP2 PIERCE1 PIF1 PIGH PIK3IP1 PILRB PIM1 PIM2 PIMREG PIP4K2C PIP5KL1 PITPNM1 PKDCC PKIA PKN3 PKP4 PLA2G4A PLAG1 PLCB1 PLCL1 PLD1 PLEKHA6 PLEKHF1 PLEKHG4B PLEKHG5 PLEKHM3 PLIN2 PLK1 PLK3 PLK4 PLPP3 PLPP5 PLPP7 PLPPR2 PLXNA2 PLXNB3 PM20D2 PMAIP1 PMEPA1 PNPLA3 POC1A POC5 PODN POGLUT2 POLA1 POLE POLH POLN POLQ POLR1G POMGNT2 POPDC3 PPFIA4 PPIP5K1 PPL PPM1B PPM1L PPP1R3C PPP1R3D PRAG1 PRC1 PRDM1 PRDM8 PRICKLE1 PRICKLE2 PRICKLE3 PRIMPOL PRKAG2 PRKG2 PRLR PRMT6 PROS1 PROSER3 PRR11 PRR16 PRRC2A PRSS3 PRSS35 PRUNE2 PSG1 PSIP1 PSPC1 PSRC1 PSTPIP2 PTGES PTGES3 PTGIR PTGS1 PTHLH PTPN22 PTPRB PTPRJ PTPRQ PTPRU PTTG1 PUS3 PXYLP1 QPRT RAB27B RAB2B RAB36 RAB43 RAB7B RACGAP1 RAD21 RAD51 RAD51AP1 RAD54L RADIL RADX RAET1E RAP1GAP2 RARG RASD1 RASD2 RASGRP1 RASGRP3 RASL10B RASL11A RASSF3 RBBP7 RBM12 RBM24 RBM43 RBMS2 RBMX RBPJ RCAN2 RCOR1 RDH5 REEP4 RELL2 RELN REXO5 RFLNA RFLNB RFTN2 RFWD3 RFX2 RFX8 RFXAP RGMB RGN RGS11 RGS16 RGS2 RHBDF2 RHNO1 RHOB RIGI RIMS2 RIN2 RIPK4 RMND5A RND3 RNF103 RNF112 RNF122 RNF128 RNF150 RNF152 RNF207 RNF213 RNF24 RNF26 RNF4 ROR1 RPA3 RPL39L RPS10 RRAD RRM2 RSBN1 RSRP1 RTL3 RTN2 RUMY1 RUMY2 RUMY4 RUNX2 RUSF1 RWDD2A S100A10 S100A4 S1PR3 SACK1D SACK1G SAMD11 SAMD15 SAP130 SAP30 SAPCD2 SARAF SARM1 SAT1 SATB1 SCAMP2 SCD SCD5 SCIN SCLT1 SCMH1 SCML2 SCRIB SCUBE2 SCUBE3 SDC4 SDHAF1 SDSL SEC11C SEC23B SECTM1 SELENOM SELENON SELPLG SEMA3D SENP8 SEPHS1 SEPHS2 SERINC5 SERPINA1 SERPINB2 SERTAD1 SESN2 SETD6 SEZ6L2 SF3B3 SFMBT1 SFPQ SFRP1 SGCD SGCE SGK1 SGO1 SGO2 SH2D4A SH3D19 SH3PXD2A SH3PXD2B SH3RF3 SHANK1 SHC4 SIMC1 SIPA1L2 SIRT6 SKA1 SKA2 SKA3 SKIL SKP2 SLC10A7 SLC15A3 SLC16A4 SLC22A15 SLC25A40 SLC26A6 SLC29A1 SLC29A3 SLC2A11 SLC2A13 SLC30A1 SLC30A4 SLC33A2 SLC35F2 SLC35F3 SLC35H1 SLC38A1 SLC38A2 SLC38A5 SLC38A7 SLC39A7 SLC43A3 SLC46A1 SLC48A1 SLC4A11 SLC4A8 SLC67A1 SLC6A15 SLC6A17 SLC6A6 SLC6A8 SLC7A11 SLC7A14 SLC7A5 SLC9A9 SLFN5 SMAD3 SMAD6 SMAD7 SMC2 SMC4 SMCHD1 SMIM14 SMIM3 SMO SMOC1 SMOX SMPDL3A SMTN SNAPC1 SNCAIP SNN SNX9 SOAT1 SORBS1 SORCS2 SOWAHC SOX4 SOX9 SPA17 SPAG5 SPARC SPATA2L SPC24 SPC25 SPCS2 SPECC1 SPECC1L SPHK1 SPINT2 SPNS1 SPOCK1 SPON1 SPON2 SPP1 SPRY2 SPRY4 SPRYD3 SPSB1 SPSB3 SQOR SRD5A3 SRGAP2C SRGAP3 SRSF8 SS18 ST6GALNAC4 STAC STAC3 STARD4 STARD5 STARD8 STAT1 STC1 STC2 STEAP2 STIL STK10 STK11 STK38L STMN1 STMN2 STOM STRBP STRIP2 STXBP6 SULF1 SUMO4 SUN2 SUSD1 SUV39H1 SUV39H2 SVEP1 SYBU SYNDIG1 SYNE1 SYNE2 SYNGR2 SYT14 TACC3 TAF4 TAF5 TAP1 TBC1D31 TBC1D8 TBC1D8B TBX5 TBXA2R TCAIM TCEAL1 TCEAL8 TCEAL9 TCEANC TCERG1 TCF7L1 TCIRG1 TCP11L2 TDP1 TEAD4 TEF TENM3 TENT5A TENT5B TEP1 TERF2IP TFAP2A TFDP1 TFEB TFPI2 TGFA TGFB3 TGFBR3 TGM2 THAP9 THBD THOC1 THOC3 THSD1 THSD4 THUMPD2 THY1 TIAM2 TICRR TIMM8A TIMP1 TINAGL1 TIPE1 TIPE3 TK1 TLCD1 TLE2 TLE3 TLK2 TLN2 TLR3 TM4SF1 TMEM106C TMEM119 TMEM120B TMEM121 TMEM132A TMEM132B TMEM140 TMEM150A TMEM158 TMEM192 TMEM198 TMEM205 TMEM223 TMEM45A TMEM51 TMEM71 TMOD2 TMPO TMSB15A TMT1A TMTC2 TNFRSF10C TNFRSF10D TNFRSF11B TNFRSF1B TNFRSF25 TNIP3 TNXB TOM1 TOMM40 TOP2A TOP6BL TP53I11 TP53I3 TP53INP2 TPGS1 TPGS2 TPM1 TPMT TPRG1L TPX2 TRAF2 TRAF4 TRERF1 TRIB2 TRIB3 TRIM13 TRIM47 TRIM55 TRIM59 TRIM69 TRIOBP TRIP13 TRO TROAP TRPS1 TSC22D3 TSHZ1 TSPAN10 TSPAN11 TSPAN2 TSPAN31 TSPYL2 TSR2 TSTD3P TTF2 TTK TUBA1C TUBB TUBB3 TUBB4B TUBG2 TXNRD1 TYMP TYMS UACA UBALD2 UBC UBE2C UBE2S UBE2T UBR3 UCHL1 UCN2 ULBP1 ULBP2 ULK1 UNC93B1 UNG UQCC5 USP1 USP49 USP53 USP54 UST UTP25 VAMP1 VAMP2 VANGL1 VAT1L VGLL3 VLDLR VMAC VMP1 VPS25 VPS37D WDFY1 WDR24 WDR25 WDR62 WEE1 WHRN WLS WNK4 WNT2 WNT9A WWC1 WWTR1 XYLT1 YPEL2 YPEL3 YWHAH YY1AP1 ZBTB14 ZBTB18 ZBTB47 ZBTB6 ZC3H12B ZC3HC1 ZEB1 ZEB2 ZFP3 ZFP36L1 ZFP37 ZFPM2 ZFYVE28 ZGRF1 ZKSCAN2 ZKSCAN4 ZKSCAN7 ZMYM1 ZMYND10 ZNF10 ZNF117 ZNF132 ZNF154 ZNF17 ZNF175 ZNF18 ZNF221 ZNF222 ZNF224 ZNF226 ZNF23 ZNF248 ZNF257 ZNF285 ZNF287 ZNF324 ZNF324B ZNF33A ZNF33B ZNF34 ZNF367 ZNF385D ZNF394 ZNF395 ZNF416 ZNF419 ZNF425 ZNF443 ZNF48 ZNF492 ZNF503 ZNF536 ZNF547 ZNF549 ZNF555 ZNF581 ZNF582 ZNF594 ZNF628 ZNF641 ZNF667 ZNF672 ZNF681 ZNF691 ZNF714 ZNF775 ZNF791 ZNF792 ZNF836 ZNF844 ZNF862 ZNF891 ZNHIT2 ZNRF2 ZSCAN12 ZYG11A

Column: 41467_2018_5258_MOESM23_ESM.xlsx-dif_expression-Supplementary_data_9_List_of_genes_differentially_expressed_in_both_87y_and_10y_siFoxM1-depleted_mitotic_fibroblasts
Caption: GO terms included six related to mitosis (Supplementary Fig. 8d), and 224 out of 24**9**  Supplementary Data 9
Genes (1769): AAMDC ABCA1 ABCA13 ABCA3 ABCA6 ABCA8 ABCC9 ABCD4 ABCF3 ABHD4 ABI3BP ABLIM1 ABLIM3 ABTB1 ABTB2 ACBD7 ACCS ACD ACE ACTN4 ACVR2B ADAM12 ADAM23 ADAMTS10 ADAMTS14 ADAMTS15 ADAMTS3 ADAMTS5 ADAMTSL1 ADAMTSL4 ADD2 ADGRG6 ADGRL1 ADGRL2 ADGRL4 ADIRF ADISSP ADM ADM2 ADORA2B ADPRHL1 ADTRP AFAP1 AFAP1L1 AGPAT4 AGRN AGTR1 AHDC1 AHNAK2 AIFM2 AK1 AK5 AKAP9 AKR1C1 AKR1C3 AKT1S1 ALDH1A3 ALDH1L2 ALG10B ALPK1 ALS2CL ALYREF AMIGO1 AMOTL1 ANGPT1 ANGPTL4 ANK2 ANKH ANKRD10 ANKRD34A ANKRD42 ANLN ANO8 AP1G2 AP1S2 AP4B1 APBA2 APBB3 APLP2 APOBEC3B APOL3 ARAP3 ARHGAP12 ARHGAP20 ARHGAP24 ARHGAP32 ARHGEF11 ARHGEF39 ARID5A ARID5B ARL4A ARL4C ARL4D ARL6IP1 ARMCX2 ARMCX3 ARMCX4 ARMH4 ARRDC3 ARSJ ASAP2 ASPN ATF3 ATG2B ATM ATOH8 ATOSA ATOSB ATP23 ATP6V0A1 ATP6V0E2 ATP6V1A ATP8B1 ATP8B3 ATP8B4 ATP9A ATXN7L1 AUNIP AURKA AUTS2 AXIN1 AXIN2 AZIN2 B3GALNT1 B4GALNT4 B4GALT6 BAALC BAP1 BARD1 BBC3 BCAR1 BCR BDH1 BDNF BEND7 BEX3 BICRAL BIRC3 BIRC5 BMF BMP2 BMPR2 BORA BRD2 BRD8 BRINP1 BRIP1 BRSK1 BTBD19 BTG3 BUB1 BUB1B C11orf87 C11orf96 C1GALT1C1 C1QTNF1 C1QTNF2 C1R C1RL C1S C1orf198 C1orf54 C1orf74 C3 C5 C6orf132 C8orf48 C8orf58 C9orf72 CABIN1 CABYR CACTIN CADM1 CALB2 CALCOCO1 CALHM5 CALM3 CANT1 CAPN15 CAPN5 CAPS CARD6 CARMIL1 CASP10 CBLB CBX1 CBX4 CBX5 CBX8 CCDC107 CCDC142 CCDC186 CCDC32 CCDC85A CCDC85C CCHCR1 CCIN CCL2 CCN2 CCN3 CCNA2 CCNB1 CCNB2 CCND1 CCNE2 CCNG2 CCNH CCNL1 CCPG1 CD109 CD226 CD44 CD9 CDC14B CDC20 CDC25A CDC25C CDC42EP1 CDC42EP2 CDCA2 CDCA5 CDCA7 CDCA7L CDCA8 CDH13 CDH4 CDK1 CDK2 CDK5RAP2 CDK8 CDKN1A CDKN3 CDON CDT1 CEBPB CEBPD CELSR2 CEMIP CENPA CENPB CENPM CENPN CENPO CENPQ CENPU CENPV CENPW CEP19 CEP192 CEP55 CEP70 CEP85 CERCAM CFAP44 CGNL1 CH25H CHAC1 CHD2 CHD7 CHERP CHIC1 CHMP1B CHST3 CHURC1 CIART CIT CITED2 CKAP2 CKB CKS2 CLCN3 CLDN11 CLGN CLK2 CLMP CLN8 CLU CMSS1 CMYA5 CNIH3 CNIH4 CNN2 CNRIP1 CNTRL CNTROB COL11A1 COL13A1 COL18A1 COL1A2 COL22A1 COL27A1 COL4A1 COL4A5 COL6A1 COLEC12 COLGALT2 COQ10A COQ2 CORO2A CORO6 COX7A1 CPA4 CPAP CPD CPE CPEB1 CPM CPNE2 CPNE8 CREB1 CREB3L1 CREB5 CREBL2 CREBRF CRISPLD2 CRY2 CRYZ CSK CSMD2 CSNK2A2 CSRNP1 CSRNP2 CSRP1 CTC1 CTHRC1 CTNNAL1 CUBN CXCL1 CXCL2 CXCL3 CXCL6 CXCL8 CYB561 CYBA CYGB CYLD CYP1B1 CYP26B1 CYP27A1 DAAM2 DACT3 DBF4 DBF4B DBP DCBLD2 DCK DCLK1 DCLK2 DDIAS DDIT3 DDIT4 DDX10 DDX18 DDX39A DDX39B DDX47 DDX54 DEDD2 DEF6 DENND3 DEPDC1 DEPDC1B DEPP1 DES DGAT2 DGCR8 DGKZ DHCR24 DHRS1 DIAPH3 DIRAS3 DKC1 DLGAP5 DLX2 DNAAF11 DNAJB1 DNAJB9 DNAJC22 DNM2 DNM3 DNMT1 DOCK2 DOCK4 DOHH DOK6 DOP1A DORIP1 DPH5 DPP4 DPT DPY19L3 DPYSL4 DST DTWD1 DTX2 DTX3 DTYMK DUSP1 DUSP11 DUSP6 DYNLL1 DYNLT3 DYRK1B DZIP3 E2F2 E2F4 E2F5 EBF2 EBNA1BP2 ECE1 ECHDC2 ECM1 ECT2 EDEM3 EEF1A2 EEF2K EEPD1 EFNA5 EGR1 EGR3 EID2 EIF2AK3 ELAPOR1 ELAPOR2 ELAVL1 ELFN2 EMC10 EMC9 EMCN EMD EML4 EML6 EMX2 EN1 ENDOD1 ENO3 ENPP1 ENPP2 ENPP4 EPB41 EPHB1 EPHB3 ERCC6L ERFE ERG ERVK3-1 ESPL1 ESYT3 ETS1 ETV1 ETV4 EVA1C EXPH5 EYA2 EZH2 EZR F2R F2RL1 FAM107B FAM110B FAM111B FAM117B FAM180A FAM217B FAM219B FAM241A FAM43A FAM76A FANCD2 FANCE FANK1 FAR2 FARP2 FAT4 FAXDC2 FBL FBXL20 FBXL7 FBXL8 FBXO32 FBXO33 FBXO5 FBXO6 FCRLA FCRLB FEM1C FER FGD4 FGD6 FGF13 FGF7 FHL3 FIBCD1 FIBIN FIRRM FKBP14 FKBP5 FKBP7 FKBP9 FKBPL FLI1 FLOT1 FLRT2 FMNL1 FMOD FNDC1 FOS FOSB FOXF1 FOXF2 FOXJ3 FOXL1 FOXM1 FOXP4 FRAT2 FRS3 FSD1 FST FUBP1 FUCA1 FYCO1 FZD6 FZD7 G2E3 GAA GABRB3 GAL GALNT15 GALNT5 GAREM1 GARRE1 GAS2L3 GAS7 GATA2 GBE1 GBP1 GCLC GDF5 GDNF GEMIN8 GFPT1 GFPT2 GGH GHR GINS4 GJC1 GLI3 GLI4 GLIPR1 GLIS1 GLRB GLRX5 GMIP GNB4 GNG11 GORAB GOT1 GPC4 GPR155 GPR173 GPRC5A GPSM2 GRAMD2B GRB14 GREB1L GREM2 GRIA3 GRK6 GRPR GSTM1 GSTM3 GSTZ1 GTPBP2 GTPBP3 GTPBP6 GTSE1 GUCY1B1 GULP1 GYPC GYPE H1-0 H1-1 H1-2 H1-3 H1-4 H1-5 H2AC11 H2AC12 H2AC13 H2AC14 H2AC16 H2AC20 H2AC4 H2AC6 H2AC8 H2AX H2BC10 H2BC11 H2BC12 H2BC13 H2BC14 H2BC15 H2BC17 H2BC21 H2BC3 H2BC4 H2BC5 H2BC6 H2BC7 H2BC8 H3C1 H3C10 H3C11 H3C12 H3C7 H4C1 H4C16 H4C2 H4C3 H4C4 H4C5 H4C6 H4C8 HAPLN1 HARBI1 HAS2 HAUS8 HBEGF HBP1 HCN3 HDAC9 HDGF HECW1 HECW2 HELLS HEPH HERPUD1 HHIPL1 HIP1 HJURP HLA-B HLA-C HLA-F HLA-G HLX HM13 HMCN1 HMG20B HMGB2 HMGB3 HMGN2 HMMR HMOX1 HNRNPA0 HNRNPC HNRNPDL HNRNPR HOMER3 HOXA13 HOXA5 HOXA7 HOXA9 HOXB2 HOXB3 HOXB4 HOXB7 HOXC10 HOXC11 HOXC4 HOXC6 HOXC8 HOXD9 HPS6 HR HSD3B7 HSPA1A HSPA1B HSPB7 HSPB8 HTR2A HTR7 HTRA1 HUNK HYI ICAM1 ID1 ID2 ID4 IDS IDUA IER2 IER3 IER5 IER5L IFIT1 IFIT3 IFITM1 IFITM10 IFITM3 IFNAR1 IFT70B IGDCC4 IGF2BP3 IGF2R IGFBP2 IGFBP4 IGFBP5 IGIP IKZF2 IL13RA2 IL17RD IL20RB ILF2 IMPA1 IMPA2 INHBA INHBB INKA2 INPP4B INSIG1 INSIG2 INSR INSYN1 INSYN2A INSYN2B INTS5 IPMK IQGAP3 IRAG1 IRF1 IRF2BPL IRS2 ITGA11 ITGA2 ITGAV ITGB2 ITGB5 ITGBL1 ITM2C ITPR1 JADE3 JARID2 JCAD JMY JPH2 JUN JUNB JUND JUP KALRN KATNA1 KBTBD7 KCNJ15 KCNJ2 KCNJ8 KCNK1 KCNK2 KCNK6 KCNN4 KCNS3 KCTD21 KCTD7 KDELR3 KDM1A KDM4D KDM5A KDSR KHDRBS1 KHDRBS3 KIAA0586 KIAA1217 KIAA1755 KIF14 KIF15 KIF18A KIF20A KIF22 KIF23 KIF24 KIF2C KIF4A KIFAP3 KIFC1 KIFC2 KIFC3 KIRREL3 KLF2 KLF3 KLF4 KLF6 KLF9 KLHL24 KLHL28 KLHL29 KLHL9 KMT5C KNSTRN KNTC1 KRT19 KRT8 KRTAP1-5 KRTAP2-3 KY L3HYPDH LAMA3 LAMA5 LAMC2 LBH LBHD1 LBR LDB2 LDLRAP1 LGALS3BP LGR4 LIF LIFR LIG1 LIMCH1 LIN9 LIPE LMAN2L LMBR1L LMBRD1 LMNB1 LMNB2 LMO4 LMOD1 LNX1 LOC389831 LOXL3 LPIN3 LRCH4 LRP5 LRRC2 LRRC20 LRRC32 LRRCC1 LRRFIP2 LRRK2 LRRN4CL LSAMP LSM14B LSM4 LTBP4 LURAP1L LY6G5B LY6K LYN LYPLA2 MAB21L1 MAD2L1 MAD2L2 MAF MAFB MAFG MAGEH1 MAMDC4 MAML1 MAML2 MAML3 MAN1A1 MAN2B1 MANEAL MAP10 MAP1A MAP2K7 MAP3K20 MAP3K4 MAP3K7CL MAP4K2 MAP6 MAPK8 MAPRE1 MAPRE2 MARCHF3 MARS2 MASP1 MAST3 MAST4 MATN2 MATR3 MBOAT2 MCEE MCL1 MCM7 MCMBP MDM4 MECOM MED27 MED30 MEF2C MEF2D MEGF9 MEIS1 MEST MFAP5 MFGE8 MFHAS1 MFSD1 MFSD6 MIA2 MIA3 MICAL2 MIDN MIEF2 MIF4GD MIMS2 MINAR1 MINDY2 MIOS MITF MKI67 MKX MLF2 MLKL MLLT1 MMAA MMACHC MME MMP1 MMP12 MMP14 MMP16 MMP2 MMRN2 MN1 MNT MOB1B MOCOS MPP2 MPP3 MRPL39 MRPL9 MRPS7 MSC MSMO1 MST1 MSX1 MT1E MTA1 MTA2 MTFR2 MTMR6 MTMR9 MTRFR MTSS1 MTURN MXD1 MXD4 MXI1 MYADM MYBL2 MYC MYD88 MYEF2 MYH3 MYO1D MYO6 MYOCD MYPN MZF1 MZT2B NAA80 NAAA NACC1 NAP1L4 NAPEPLD NAT10 NATD1 NAV2 NBEA NBEAL1 NBPF14 NBPF19 NBPF3 NCAPD2 NCAPG2 NCAPH2 NCKAP5L NCOA2 NCSTN NDC80 NDE1 NDN NDRG1 NDRG3 NECTIN1 NEDD4L NEK2 NEK6 NELFB NETO2 NFATC2 NFIB NFKB2 NFKBIA NFKBIZ NGEF NHSL1 NKTR NKX2-6 NKX3-1 NLGN1 NOG NOP58 NOSIP NOTCH1 NOTCH2NLA NPAS1 NPC2 NPM1 NPR3 NPTX1 NR1D1 NR1D2 NR2F6 NR4A1 NR4A2 NR5A2 NRF1 NRG1 NRM NRN1 NRP1 NRP2 NRXN3 NSD2 NT5E NTN1 NTNG1 NTNG2 NUAK2 NUDCD1 NUF2 NUP188 NUP35 NUP37 NUP93 NUP98 NXN NXT1 OAS2 OAS3 OBSCN OCIAD2 ODF2 OIP5 OLFM2 OPLAH OSBP2 OSBPL6 OSBPL8 OSGIN1 OSR1 OTULINL P2RX7 P4HA2 P4HA3 PABIR1 PABPC5 PAFAH1B3 PAK4 PALM PAM PAMR1 PAPOLG PAPPA PAPSS2 PAQR3 PARP1 PARP10 PARP16 PARPBP PAX6 PAX8 PBK PBX1 PC PCBD1 PCDH18 PCDHGA10 PCDHGA2 PCDHGA4 PCDHGA8 PCDHGC5 PCMTD1 PCMTD2 PCSK1 PCYOX1 PDCD4 PDE11A PDE4B PDE4DIP PDE5A PDGFD PDK3 PDLIM7 PEAR1 PEG10 PENK PER1 PER3 PES1 PEX11B PFDN1 PFN2 PGAM5 PGBD4 PGGHG PGM2 PGM2L1 PGPEP1 PHACTR2 PHF19 PHKA1 PHLDA1 PIGC PIK3IP1 PIK3R1 PIM1 PIM2 PIMREG PINK1 PIP5KL1 PIR PITPNM3 PITX2 PJA2 PKDCC PKN3 PKP4 PLA2G4C PLAG1 PLAT PLCB4 PLCL1 PLD3 PLEC PLEKHA1 PLEKHA2 PLEKHA6 PLEKHF1 PLEKHM3 PLK1 PLK2 PLK3 PLOD1 PLOD2 PLPP1 PLPP2 PLPP3 PLPP5 PLTP PLXNA2 PLXNA4 PLXNB1 PLXNB3 PM20D2 PMAIP1 PMEPA1 PNPLA3 PNPLA4 PNPLA8 PNPT1 PNRC1 POC1A POC5 PODN POLQ POLR1E POLR2C POLR2E POMGNT2 POPDC1 POPDC3 PPFIBP1 PPFIBP2 PPIH PPIL1 PPIL4 PPIP5K1 PPM1B PPM1K PPME1 PPP1R15A PPP1R3C PPP1R3D PPP1R3E PPP1R3G PPP2R5D PPP4R4 PPT2 PRC1 PRDM1 PRDM16 PRELID2 PRICKLE1 PRICKLE2 PRIM2 PRKG1 PRLR PRMT2IP PRPSAP1 PRR11 PRR7 PRRC1 PRUNE2 PSAT1 PSG1 PSPC1 PSRC1 PSTPIP2 PTCHD4 PTGER2 PTGES PTGFRN PTGIR PTHLH PTMS PTN PTPN22 PTPRB PTPRJ PTPRQ PTTG1 PUS3 PUS7 PXYLP1 PYGO2 QPCT RAB10 RAB27B RAB29 RAB2B RAB36 RAB3IP RAB43 RAB6B RAB8A RABIF RACGAP1 RAD51 RAD51C RAET1E RANBP17 RAP1GAP2 RASA1 RASD2 RASGRP1 RASL10B RASL11A RASSF3 RASSF7 RASSF9 RAVER1 RAVER2 RBL1 RBM12 RBM14 RBM23 RBM42 RBM43 RBMX RBPJ RBPMS RCAN3 RCC1 RCN3 RCOR1 REEP4 RELB RELN REP15 REXO1 RFTN2 RFWD3 RFX8 RGL1 RGMB RGS14 RGS20 RGS4 RHBDF1 RHBDF2 RHNO1 RHOB RHOU RIMS2 RIN2 RIN3 RIPK4 RMDN2 RNF112 RNF128 RNF139 RNF144B RNF150 RNF152 RNF26 RNF4 RNFT2 RNMT ROBO3 ROR1 RORA RPL22L1 RPL39L RPS16 RPS28 RPS6KA5 RRAD RRM2 RRM2B RRP1B RRP7A RSRP1 RTKN2 RTL3 RUNX2 RUNX3 RUSC1 RUSC2 RUVBL2 S100A4 S1PR3 SAE1 SALL2 SAMD11 SAMD12 SAMD14 SAP130 SAP30 SAPCD2 SAT1 SATB1 SATB2 SCAMP1 SCAMP2 SCFD2 SCIN SCLT1 SCMH1 SCN9A SCRIB SCUBE2 SCUBE3 SDC1 SDC4 SECTM1 SELPLG SEMA3B SEMA4C SEMA5A SEMA6C SEMA6D SEPHS1 SEPTIN6 SERINC1 SERPINA1 SERPINB2 SERTAD2 SERTAD3 SESN2 SETD7 SETDB2 SEZ6L2 SF3A3 SFPQ SFRP2 SFT2D3 SGCD SGCE SGIP1 SGK1 SGO1 SH2D5 SH3D19 SH3RF3 SH3TC2 SHC3 SIM1 SIMC1 SIPA1 SKA3 SKAP2 SKIL SLC10A7 SLC16A7 SLC1A2 SLC1A3 SLC22A15 SLC22A23 SLC22A4 SLC22A5 SLC25A10 SLC25A29 SLC25A4 SLC27A1 SLC29A4 SLC2A1 SLC2A12 SLC2A13 SLC30A1 SLC33A2 SLC35F2 SLC35H1 SLC38A2 SLC38A5 SLC38A7 SLC39A1 SLC39A13 SLC43A3 SLC4A11 SLC4A7 SLC4A8 SLC61A1 SLC67A1 SLC6A15 SLC6A17 SLC7A11 SLFN5 SMAD3 SMAD7 SMAGP SMARCA4 SMARCAD1 SMARCB1 SMIM14 SMO SMOC1 SMPD4 SMPDL3A SNAPC1 SNCAIP SNN SNRNP35 SNRPA SNRPB SNRPC SNX33 SNX4 SORBS1 SORCS2 SOWAHC SOX4 SOX9 SP4 SPA17 SPAG5 SPARC SPATA18 SPATS2L SPC24 SPECC1 SPECC1L SPIDR SPIN4 SPINDOC SPINT2 SPOCD1 SPOCK1 SPP1 SPRY2 SPRY4 SPRYD3 SPSB2 SPTLC3 SQOR SRF SRP68 SRR SRRM2 SRSF8 SSH2 SSH3 SSRP1 ST6GALNAC4 STARD5 STARD8 STAT2 STC1 STC2 STEAP2 STEAP3 STK11 STMN1 STOM STOML2 STRIP1 SULF2 SUN2 SUPT20H SUSD1 SUV39H1 SUZ12 SVEP1 SYDE1 SYMPK SYNE1 SYNGAP1 SYNGR2 SYPL2 SYT11 TACC3 TAF1D TAF6 TAGLN TAP1 TBC1D1 TBC1D17 TBC1D8B TBK1 TBX1 TBX2 TCEAL8 TCEAL9 TCEANC TCF3 TCF7L2 TCOF1 TCP11L2 TDP1 TEAD4 TEF TEK TENM2 TENM3 TENT5B TEP1 TFEB TFPI2 TGFA TGFBR2 TGFBR3 THAP4 THBD THBS2 THNSL2 THSD1 THSD4 THY1 TIAM2 TINAGL1 TIPARP TIPE1 TK1 TLE3 TLE4 TLR4 TM2D3 TMCO6 TMEM106C TMEM119 TMEM121 TMEM132A TMEM132B TMEM158 TMEM160 TMEM170B TMEM198 TMEM25 TMEM33 TMEM47 TMEM50B TMEM71 TMEM87B TMEM9 TMOD2 TNFAIP3 TNFRSF10A TNFRSF10C TNFRSF10D TNFRSF11B TNFRSF19 TNFRSF1B TNIP1 TNIP3 TNNT1 TNPO2 TNRC6C TNXB TOM1 TOMM40 TOP2A TOP6BL TOPORS TOR2A TOX2 TP53I11 TP53INP1 TPCN1 TPD52L1 TPK1 TPX2 TRAF2 TRAF5 TRAIP TRIB1 TRIB2 TRIM13 TRIM14 TRIM25 TRIM28 TRIM52 TRIM55 TRIM59 TRIM69 TRIOBP TRIP13 TRMT9B TRMU TROAP TRPM4 TRPS1 TRPV2 TSC22D1 TSC22D2 TSC22D3 TSHZ2 TSPAN18 TSPYL2 TST TTC3 TTC9C TTF2 TTK TUBA1C TUBA4A TUBB3 TUBG2 TWIST1 TWIST2 U2AF2 UACA UBALD2 UBAP1L UBASH3B UBC UBE2N UBE2S UBE2T UBQLN2 UBR3 UHMK1 UHRF1 ULBP1 UQCC2 USP14 USP35 USP53 UST UTP4 VAMP1 VAMP2 VANGL1 VASP VAT1 VAT1L VCL VDR VLDLR VMAC VMP1 VPS13C VPS25 VPS4A VWA5A WBP11 WDFY1 WDR19 WDR4 WDR43 WDR45 WDR45B WDR5 WDR5B WDR62 WDR81 WIPI1 WIZ WNT16 WNT2 WNT9A WRNIP1 WWC1 WWC2 XAF1 XG YPEL2 YPEL3 YPEL5 YWHAH YY1AP1 ZBTB3 ZBTB6 ZC3HAV1 ZC3HC1 ZCCHC3 ZFP14 ZFP36 ZFP36L1 ZFP37 ZFYVE28 ZHX1 ZIC4 ZKSCAN4 ZKSCAN7 ZMAT3 ZMYND10 ZNF112 ZNF121 ZNF155 ZNF16 ZNF175 ZNF180 ZNF2 ZNF217 ZNF219 ZNF222 ZNF224 ZNF225 ZNF226 ZNF230 ZNF235 ZNF251 ZNF324 ZNF33A ZNF34 ZNF354B ZNF385D ZNF394 ZNF395 ZNF416 ZNF419 ZNF436 ZNF48 ZNF492 ZNF496 ZNF503 ZNF518B ZNF521 ZNF536 ZNF544 ZNF547 ZNF549 ZNF555 ZNF571 ZNF574 ZNF579 ZNF594 ZNF608 ZNF610 ZNF623 ZNF624 ZNF646 ZNF667 ZNF668 ZNF672 ZNF681 ZNF730 ZNF775 ZNF791 ZNF792 ZNF830 ZNF844 ZNF891 ZNHIT2 ZXDA ZYG11A
